Gene lists read by software from the paper's tables and supplementary files (Rummagene). Names were converted to human gene symbols, whatever the organism studied; row order is not kept.

Genes (2360): LITAF, RHOBTB3, SAMD9, ARL2, CNN2, SLC27A4, NAPRT, ITGA1, PFKL, MKX, PKN3, ARRB2, CCSER2, RITA1, C3orf80, NUP62CL, CDKL1, ODAD2, MTUS1, ABHD14B, NLRP2, EPHB6, TBC1D32, CBLB, SCNN1A, IFITM3, STAMBPL1, NIBAN1, POFUT3, TROAP, GPR75, RERE, CFAP418, TGFB1I1, CD46, EXOC2, MARCKS, DNAJC3, OTUD6B, LOXL3, CLSTN3, ZNF468, MAML2, DESI2, ITGAV, OR2T5, RSRP1, DAB2, SNRPN, ALKBH6, PPP4R4, ARAP2, HEATR5A, PDE7A, CORO2A, CCDC24, GLB1L, SLC67A1, RBM47, DACT1, SLC2A12, TRAF3IP2, ATP5F1D, AKR1B1, DTNA, MTFMT, COG5, TBCE, FAH, NECAP2, TMEM109, SOX9, ARHGAP29, CACNB3, FECH, HAX1, SH3BP4, SPINT1, TAPBP, IMPA2, NXPH4, RNF10, ZNF678, ZDHHC5, PLAAT3, PATJ, HYLS1, PLS1, PLPP5, NANS, SEC24A, CLMN, PRR14, NCOA6, ZBTB7A, ABCG2, TMEM54, ZNF518B, SLC25A13, ZBTB41, TMEM254, SEL1L3, SLC44A2, ZNF589, EMP3, CD55, RNASE4, OR1E1, DNAJB9, ERP44, NEK7, TRMT2B, ZNF322, FBXO9, HYOU1, PATZ1, PON2, ZSWIM6, TEX36, FAM177A1, MRAP2, TNRC6B, RFESD, DOP1B, PBRM1, SERPINB9, HAS3, TRIM59, LY6G5C, WNK1, GET3, ZNF92, RUSF1, CRYL1, GPD2, SSBP4, LYRM7, JAK1, PIGW, SSBP3, TTPA, FKBP14, OR8G1, FGF2, DIP2B, DPAGT1, HSD11B2, LCOR, ADAP2, TTC31, TSPAN31, ISYNA1, TMPO, EFNB2, IL18, NUS1, TMEM243, TM7SF2, HYCC1, SLC50A1, PPP5C, NTN4, ARHGEF9, DHX32, MAP3K5, MCTP2, HYAL3, RCCD1, KATNAL1, ZBTB2, SPIN2B, ZDHHC21, MELTF, CAMKK2, GPC4, SLC36A4, CRYBG3, SETD9, SLC30A3, AKT3, TCEA3, ARSK, OR2D3, PTP4A1, NKAIN1, KIF11, ATF6B, PHKA1, BTC, RAPGEF2, GSTK1, TRIM8, ESAM, SLC26A2, PCDHGB1, DCP1A, ESCO2, KLC2, ARAP3, BBS10, COQ5, FAF2, ANKRD28, NADK, EIF1, FANCL, CCDC69, VANGL1, MED22, NOD2, TTC23, TNKS, MAP3K2, SPATA20, EXPH5, SERPINE2, MFGE8, NICN1, LPP, MSMO1, SRPX, GCLC, LGALS3BP, MTNR1A, MBTPS1, KRTAP3-1, APEX2, PDLIM7, RADX, MCOLN1, GGA2, RNASET2, IFI30, ELF3, CCDC15, CBLC, ELL3, ID1, KHDRBS3, EXOG, ARSG, AAMDC, PPIL2, EXTL2, SLC16A6, PAPSS2, ZNF827, STAG2, PPIP5K1, THBS1, RIOK1, HERC6, NDRG3, CARD19, SELENOP, SCO1, ZBTB44, CATSPERQ, CHMP2B, GCFC2, RAD51, TRIM29, KIF20A, GPR63, CYB5R5, UBC, ACTN1, CNN3, PIK3CA, CCPG1, MBOAT7, HTR1D, APPL2, OR10V1, RAB8A, FURIN, FRRS1, TMEM35B, PLPP1, CLCC1, GPN1, PFN2, ENTPD4, HLA-E, ORMDL1, USP3, METTL18, EVI5, ZXDB, MPP2, BMP7, PLEKHA2, SERINC2, TRIO, SYNJ2, LGALSL, FAM89A, NUDT15, MAMLD1, MPHOSPH9, P2RX4, ITPK1, CTSO, UBXN2A, GLUL, TMEM150C, STOX1, TMEM37, ASL, JHY, STX7, HOXC5, MT1E, ZBED8, FMNL2, SLC25A23, DYNLT3, SLC16A13, CAMK1, SLK, ROGDI, POPDC3, DHCR24, FBXO7, EMB, DXO, DRAM2, PTPN4, RBMS1, PSPH, ERLEC1, RASA2, TMOD2, MTMR4, GPR160, LAD1, TMEM135, ZCCHC2, KCTD7, CPT1A, RGS5, GNA11, PNMA1, UFL1, ZMIZ1, KCNRG, FOXA1, DUSP9, SLC9A5, ZDHHC14, PRMT3, LIMD1, VWDE, BCL9, TLCD1, DIXDC1, PFKFB4, PFKFB2, SIPA1L2, GABPB1, ZNF512, DGKH, SUV39H1, SLCO4A1, SLC25A21, SLC30A4, SMIM3, CYP51A1, C4orf36, CCDC6, ZNF592, NT5C2, NOTCH2, STRIP2, STK3, SSX2IP, IL27RA, TAF13, AHR, P2RY1, PHF19, ZNF100, LRRC26, EPHB2, MAP3K20, SLC25A43, UFC1, LYPD6B, CAVIN3, C5orf24, LONRF3, SREBF2, USP53, GJB2, HES1, SLC35D4, ZDHHC23, ASAP3, NAGA, MATCAP1, LAMC2, RANGRF, MYRF, HOMER1, PRAF2, COG1, SRSF6, CNTNAP3, MYO5A, NANP, LRRC8B, MREG, MED10, BANK1, RPP40, ARID2, FRMD6, TRAF7, LLGL2, HBE1, RANBP17, ME1, AGPS, NOC4L, C6orf141, LRP12, FHIT, BHMT2, ACBD7, PIM2, HNRNPR, AADAT, NACC1, RNF5, ADGRG1, CHCHD10, MCRS1, IGF2BP2, DDX23, SARS2, TOB1, USP45, COMMD1, FKBP10, LLGL1, FAR1, SCG2, SH3BP2, SEMA3C, SHKBP1, SAP130, FAM241A, ITPR1, METTL27, RAPH1, NFE2L3, CYP4F22, FBXO17, CRABP2, AKR1A1, KAT2B, BLTP3B, HARS1, TAS2R4, NDRG1, MAP1B, DARS2, TOX4, PEX7, DHX37, AP3M2, EMP1, PRELID3A, PECAM1, PPP1CC, MST1R, SPATA2, EPB41L1, ST14, NSFL1C, SLC22A23, HIPK2, SLC45A3, PLEKHA3, SPTSSA, GOLGA8H, ATP23, ZNRF3, HOXB5, GNAI2, ATG10, TRIM2, HOMEZ, PSEN1, TCEAL9, SRD5A3, BCKDHA, UBE2Q1, PAPSS1, TMEM25, EIF4G3, ARL8A, GPRC5B, MRPL9, KYAT1, ACACA, ZDHHC13, TFPI, VPS13B, HYI, REV3L, SLC16A9, TMCO4, ZNF12, MBNL3, CAD, RNF128, ARID4A, METTL9, CKAP4, ATP11C, PLBD2, SCD, TMPPE, PIGX, ENOSF1, ARL15, NFIA, SMTN, DEFB4B, CCS, UBL3, GUSB, ATP2C2, TAGLN2, AIF1L, ANTXR1, TFCP2L1, DNLZ, ENDOD1, GNL3L, RCBTB2, INTS4, APOD, MYO9B, TMOD1, ATP8B2, DNAJC6, TRAF6, MEN1, PDIA5, ZNF749, WASF3, PCSK7, BCKDK, PARM1, PCED1A, CCNB2, TSPYL2, WIPF3, TMEM45A, LPAR1, RBBP4, CDCA4, WWP2, GNAL, METTL25, PDGFRL, VEZT, JAG2, GLIPR1, REEP3, PGM3, YDJC, CYB561, PRDM4, SERPINB5, MADD, GPR143, DPY19L1, SPRY2, ARFGEF3, KLHL7, PALLD, RNF139, TIMELESS, ZNF664, PRKCD, PRKAG1, CEP44, L3HYPDH, PLAG1, FLVCR1, ZC3H7A, CD47, NT5DC2, MYBL2, ECHDC2, AKAP12, CTPS2, C6orf62, FTSJ1, ATP10D, SLC46A3, PIAS3, USP11, EML1, SIRT2, ITGB5, WBP1L, C2CD5, XIAP, CD40, LTBR, GPR137B, ABHD5, GOLT1A, FGF19, IL12A, LRRC20, STOM, LYSET, EIF2AK3, ZC3H8, SLC7A2, M6PR, VEGFA, PIGH, SAMD1, STARD8, EFCAB14, CALHM5, BHLHE40, ZNF519, ANAPC16, SLC12A8, RSKR, FLII, GRIN2B, SCMH1, RALGAPA1, MEF2C, INSIG1, IDI1, ZNF280A, STRN4, ING3, MCIDAS, CYTH3, KRT222, KIAA0040, HCFC1, TMEM214, FNBP1, RNF19B, SC5D, RNF111, MCOLN2, USP2, SNX10, ANO1, ZNF235, ZFHX4, GINS4, FADS3, ITGA2, ADGRF1, IQGAP3, DIPK1A, EREG, TRIM24, LMLN, DTNB, GAA, B4GALNT1, MIMS2, GLIS3, HFE, CAPS2, TMEM168, BRPF3, DAAM1, APOBEC3C, LACTB2, GRAMD1C, TMC5, MORN4, FAM117B, RBM4B, OSBPL6, PXDN, PLA2G12A, NPAS2, LDLRAP1, SMPDL3B, TCF12, SLC35A4, LYSMD2, PDXP, CARS2, MAF1, RASSF2, NUP35, TRPC4AP, KLHL2, JMJD8, GNAQ, HTATIP2, GTPBP2, SLC43A3, FBXW5, CYB5D1, SMARCE1, CDC26, ZNF614, AKT1, SCYL2, ANKRD16, TNS2, SLX4IP, SPDYC, ALDOC, RAB31, SATB2, ARL4C, SEC14L4, RNF148, AKAP19, TRAK2, LIPG, NFIB, BCAP29, NDST1, STARD4, GPR15, ZNF33B, SLC6A8, SGCB, SLC30A7, ROR1, GORASP2, PTPN18, ACSF2, HOXA1, CTSC, LACC1, CRIP1, PTPRE, ZNF724, EGLN1, CDC42BPA, HRK, TMEM216, BTN3A1, TTC5, SYT17, CTTNBP2NL, FANCD2, FBXO34, GRK6, CNKSR3, KDM5B, ITGA3, MKRN1, POLR3G, SEMA3A, PROS1, SLC44A3, CMC4, STX10, CCNY, TOR1AIP1, PI4KA, MYO19, CDC45, CR2, FTSJ3, CATSPER3, ATP11A, MIIP, R3HDM1, MOCS1, DSC3, MGAT4A, TKFC, SLC27A1, PLEKHH1, FOXRED2, DHRS3, PIGK, RSAD1, SOCS2, MAST2, CCDC77, PLOD1, PPP2R3A, TGFBR1, STEAP2, LPAR5, RPS26, PRKCA, SLC25A20, RCAN3, TMTC2, PARP3, PTPRK, DUSP7, EYA3, LONRF1, ABRACL, NAB1, NCSTN, OR11H1, OR51A4, PRNP, MRAS, GRAMD2A, ZNF70, FERMT1, NFE2L1, IFI6, ENTPD7, TMEM209, RNF43, MAPKAPK2, UGGT2, DMXL1, XPR1, SKAP2, ASNS, ANKRD13A, NIPSNAP3A, ZBED3, MBOAT2, CDC42EP1, PGRMC2, HOXA4, UBA6, SPIN4, LIG3, PPM1N, P2RY2, ENO2, PLCE1, ZNF714, DAG1, UNC119, CTHRC1, PCBD2, CHRNA5, NABP2, VCAN, ACADSB, CRTC3, FIBP, FBXO8, CADM4, TSLIG3C, WDR18, SDHAF3, PITPNB, CYP2S1, HEATR3, MRPS30, CHDH, DPH6, IRF2BP2, ZMYM2, WDR41, SMAGP, SUPT3H, REEP1, ADGRA2, CYP1B1, AUNIP, LRP8, EPHX1, STIM2, OR4K5, EEF2K, KDELR3, ETNK2, POT1, SLAIN2, CZIB, TMX2, RXYLT1, WLS, ALDH1A3, ATP9A, FBXL17, INTS11, HK1, FAM171B, CASP6, PPP1R11, RBPMS, TPRG1L, SCAMP1, ABCA5, ENPP5, IFRD2, PRRG4, RNF103, SLC41A1, PTPRS, SEC24D, CCDC150, PRDM5, ACAP2, PLA2G4A, MTX3, CHD5, PLD1, GDF15, LRRC1, ZNF587, LMO4, NDUFAF6, B4GALT6, FDXACB1, PIH1D2, ADCY6, BAZ2B, SLC25A40, KLRC2, PTGR3, ZNF804A, CYP2U1, TMBIM4, UBE2J1, SKP1, POLR2A, TM4SF18, CHERP, SVIL, NEMP1, EFNA5, AGPAT1, CPNE8, SETDB2, KLF7, NSF, CD109, PTRH1, FAM114A1, CPS1, RFX5, PLEKHG1, FSD1, TUBA1A, TMEM38B, RASA1, CRY1, ULK3, MNMIP1, FAM20C, EPHX2, PNPLA4, CD44, PDIA4, ZC4H2, MVB12B, HBEGF, ELK1, OSR2, XRRA1, SH3BP5, BBS2, CCNJ, ACSM3, C18orf54, CTNND1, PLPP3, TEX9, TMEM117, SERPINI1, MYO5C, MYB, TFDP1, ARHGAP26, TINAGL1, ALG11, PBX3, CRTC1, FBXL2, ADCY7, EDN1, EPN2, CHML, AAR2, CCNG2, PYGO1, G3BP1, MCAM, CPNE7, TRAF5, GGCX, PDK3, MT1X, CDK9, H2AC15, CMTM6, SP140L, SKIL, SYNE4, ACOT11, FSTL1, CRIPT, CSTPP1, SHQ1, MUC3A, NPNT, UBXN2B, COQ3, RUMY4, DMKN, EHHADH, TPST1, SNTB1, CACHD1, RAB6A, FLAD1, ULBP1, OSTF1, ZNF532, RPL22L1, QPCTL, FZD3, MAP4K2, FASN, CKS1B, DPH2, BCL2L11, KLHL12, HNRNPH1, SYNE2, FOXD4L3, JPH1, NFKB1, ASPHD1, GMPPA, MFSD6, TUBB6, MTHFD1L, LOXL1, FMO4, SLC39A8, RAB2A, TNFRSF21, IL13RA1, FKTN, FGFR4, DOC2B, PPP3CA, HS3ST1, PTPDC1, APEH, H3C13, TRIP13, FUCA2, RETSAT, CDKL5, RAC2, ELFN2, TLCD4, HMGB3, FAM219A, PACSIN3, TRIM41, GPR161, SCARB2, GXYLT2, SLC20A2, ERBB3, ARHGAP42, MTARC1, PABIR2, CREB3L2, SS18, CEMIP2, PHACTR2, DNPEP, MPDU1, SRPRA, BACE2, NHSL1, TNFSF4, CLDN1, ACSM2A, TMEM52, FAM222B, KRT15, RAB27B, FHIP1A, LMO7, MRTFB, ETV4, PRR5, BBS1, CYB5R2, ERVMER34-1, ENPP1, FBXL16, FYN, TRIM56, RAP2A, POLR1G, HR, NDRG2, RAB27A, MAL2, ALDH1B1, TSPAN15, SLC7A8, H2AZ2, PJA2, BTN3A2, ABCC3, RBPMS2, FDFT1, SLC29A1, MCM9, MEF2A, ODF2, PLEKHO1, ZFP36L2, SMURF1, PITRM1, POLG, SHISA4, SNN, GALNT1, RSU1, HMGN2, SIRT1, ACSL3, ZNF320, MTERF2, CPE, LSS, OR6C65, ZFAND4, DDI2, CCDC138, CNTNAP1, KAT6A, MARCKSL1, ALPK1, SERTAD4, PROM1, SELENON, CNNM3, ERN1, RTN4IP1, COX20, NIPAL2, MBOAT1, PWP2, AP1S2, TCN1, FANCG, KIF21A, DYNC1LI2, IFNGR1, SLC18B1, RHOG, CDC7, IPO9, ABTB2, ZBTB33, MELK, CTSL, IVD, MED11, OSBPL11, TAB3, TBX18, AP2A1, WIPI1, POGK, EMSY, STON2, RAB28, LDLRAD3, ALG6, PIGN, BRCA1, SEPTIN3, MAN1A1, EBF2, FIG4, SETDB1, ARL6, ZMYM3, NRARP, LOXL2, MFF, PNPO, SLC35H1, METTL25B, P3H2, GGH, PIGS, SLC1A1, JUNB, VEGFB, NEDD4, CXADR, PALB2, ZFAND6, NUCB2, PLEK2, LETMD1, SLC31A2, FMR1, AMMECR1, B4GALNT3, ERAL1, MSH3, ANKHD1, RPS6KA5, ZC2HC1A, DOCK7, TNFRSF12A, NTN1, ZBED2, MFAP3, PTEN, EIF2B2, SH3TC2, ENSA, MAP2, GORAB, IRAK4, LPAR3, DRC8, SLC37A1, ARHGEF19, ZDHHC2, MAPK8IP1, CACNA2D2, RAB38, MOGS, PYGO2, PLD3, GRIN2D, LAMP3, SH3BGRL2, GPAM, CHAC1, RNF130, UGT1A8, ZFYVE16, CPNE2, TFR2, BTBD3, TSKU, PSD3, BTBD9, ZNF695, PRKCZ, PSMA6, GALNT7, AHCYL1, MPZL2, FHDC1, H2BC12, ZNF480, TMEM92, RPUSD3, TYK2, KCNQ4, ADAM22, GSTM4, TBC1D24, CHSY3, CPNE1, OASL, RRBP1, PITPNM1, CSRP1, ZNF134, IL22RA1, PLEKHF2, CLDN7, PLCD1, SELL, TBC1D5, MIF4GD, H1-0, SLC12A2, TMTC1, FGFR1, SFXN2, AZIN1, HOXB6, PODXL, NPC1, SH2D4A, CCDC125, SPRYD4, DENND11, MPV17L2, CERS6, CYRIA, KCND1, ZSWIM5, NUP43, PLEKHJ1, ABLIM3, LTBP1, TXLNA, NAA25, FITM2, TMEM106A, RUSC2, SPCS3, INO80, FABP6, ATG4C, METAP1D, SEC23IP, BCL7C, USP18, MIS18BP1, MR1, NFATC2, MFSD2A, ABCC1, BOK, NOTUM, C1orf198, TP53I11, ANO4, ZDHHC17, FAM78A, NLK, KIF13B, PORCN, NLGN2, GTPBP8, TMEM167B, FAR2, PLCB3, PIK3R2, LRAT, TSPAN13, GPS2, QSER1, GRAMD1A, TSPAN17, GCLM, FPGS, MID1IP1, SLC41A2, HS3ST3B1, ATP6V1C2, WDR45, NXPE3, CLIC4, ORAI2, PRKAR2B, MAP4K4, MLLT3, ZNF124, SLC16A14, RAPGEF5, ST6GALNAC4, IVNS1ABP, NCOR2, ZNF385A, RPS6KA1, SLC25A38, FAM107B, ERV3-1, HID1, SNX29, KANSL1L, PRKAA1, PCYOX1, PLS3, BLID, TBX3, WDR6, DNMT1, CNPY3, RNPEPL1, ZSWIM1, EXOC6, EPHX4, MTFR1L, RAB26, GPR3, AKAP7, LTB4R, POGLUT1, TMEM147, VPS28, AVEN, ARSJ, CNTN1, FRK, DHRSX, SCAMP5, RILPL2, PPP2R2C, TTC7B, CCDC3, CYP4Z1, TAB2, TMEM62, IMMP1L, DCUN1D4, HOXB9, JAK2, CHRNB1, RSRC1, SETD7, RFTN1, ELMOD2, TIMP3, PPIL1, SLC35F2, AHCY, DYRK3, TCP11L2, PDK2, TMEM63A, VAMP4, CFAP20, LPCAT2, IFI35, NPRL3, BCL6, SAMD4B, FZD1, AGBL5, HACD2, NUMBL, NEK3, SAT1, GAL, DHODH, ANKRD22, MLH3, OMA1, DUSP6, SMARCD2, TRIM6, LPCAT3, CDK16, GALNT11, DNMBP, ARHGAP24, FAHD2A, DERA, ACTR10, ILDR2, TUBG2, DYNLRB1, ANTXR2, UST, STING1, ZWINT, PTRHD1, ZNF41, ADRA2C, EBPL, KCNS3, PXDC1, TBC1D2B, ATP1A3, LHPP, ANO5, MED16, EZH2, DNMT3B, GRK2, COG6, STXBP2, VPS35L, SUMF2, SPAG1, SCD5, THOC6, PTGR2, SERPINB8, HSPA12A, ACOXL, PRDM10, CLN5, FAM43A, RAB33B, B3GLCT, PLCB1, ARRB1, LYPD1, NAXD, LEPROTL1, SMS, CNNM4, CIPC, GUF1, SLC25A33, EIF5A2, ZNF215, DSE, RYBP, HNF4G, GCH1, SUDS3, COL4A5, PITPNC1, DDIT4, CYRIB, SACK1B, MNS1, PRKD3, SRFBP1, STAT4, SHARPIN, RBM34, MAN1A2, STX2, ANGPT2, TMEM107, LGR4, ACTR1B, SPP1, TET2, ANO10, ABCC2, HUWE1, CD274, AKAP1, TIMM10B, ITGA5, SEH1L, PARD6G, CLASP2, SREBF1, CREG1, ADGRE2, MLEC, RAB5B, MANF, PTPN13, PPP1R12A, CA13, VDR, PLEKHH2, FGF18, ITPRIPL2, ODF2L, TMEM126A, MYC, HINT2, C20orf96, PCLAF, REX1BD, TMEM64, ZHX1, TMEM171, GK5, CAMK4, VAC14, PLXND1, SNX7, TOE1, GLTP, OR2T4, ASIC1, CDK14, GDA, SIDT2, MYO1C, TTL, TESK1, PHTF1, MKS1, PCDHGA10, PHYKPL, SUMO3, SHMT1, AADAC, TOR1B, IRS1, FAM117A, UCKL1, TMEM129, RNFT1, PPP6R1, CDC42SE1, ZNF525, LRRC37B, EML4, YTHDF3, DENND2C, ACP6, AGK, CRISPLD2, MOSPD3, TMEM98, KLK6, XBP1, ARHGEF11, ARFGAP2, MOSMO, FAM219B, SDC3, RBL2, GSTP1, CD320, STK33, RASAL1, KRTAP10-7, MCUB, CYP4F11, DOCK6, FAM20B, CRBN, TRIB2, SMYD2, WDR55, CPVL, SCAF1, GLT8D2, MEX3D, GPD1, CRLF1, RFPL1, APOOL, SLC37A4, SLC38A5, ARMC10, ARL6IP4, DNAJB12, ZNF45, HLA-DMA, HAUS4, CA12, IFI27L2, SHMT2, GM2A, RTKN, BEND7, ACVR1, CCDC97, GJB3, UTS2, XK, ZNRF2, STRIP1, COQ10A, GLIPR1L2, ZNF248, CTSV, RHOBTB2, TACC2, HSPA1A, SUCLG2, RIN3, REEP4, TPP1, NT5C3A, C2orf68, ARHGAP21, MB21D2, POMK, POLR3D, EFNA3, RMP64, EHMT2, COCH, PTGS2, NHEJ1, C1orf216, SMG7, CDH1, STK38L, PTPRF, DDX39A, FMNL3, HLA-DRA, GABRG2, SCAI, FOCAD, USF3, TMSB4X, GALT, LHX2, FGFR2, TIMP1, SLC35D1, UBASH3B, MAP3K6, ENTPD5, SCLT1, ANKH, CARM1, PLCH1, PRMT5, RAB3GAP1, ADGRG6, GPR20, CYP20A1, HELLS, SON, TSPAN1, HHEX, OSBPL10, ARID1A, ATRX, HERPUD2, DSC2, PTPRU, HPSE, MIEN1, PCTP, XYLT2, MON1A, UBE2Z, BIVM, BBS4, SLC9B2, WASF2, COQ4, TCHP, SMAD3, ENOX1, NR4A2, MDFIC, SPA17, C5orf22, CPTP, KLF12, IFT80, PNPLA8, TRIM65, ABLIM1, EARS2, FAXC, G6PD, SLC16A7, ARSB, GDAP1, KATNB1, SMPDL3A, SNX14, FYRD1, CTSH, USP13, TMEM63B, ARHGAP11A, RFFL, ADI1, AP1G2, SLC6A17, KDM2B, TBC1D8B, HMGCS1, CCN2, MCOLN3, CENPN, TMEM200A, PHC1, GAD1, DMAC2L, VEZF1, PLOD2, CASP2, BMPR1A, TIRAP, DGKA, ZNF117, ACAD10, STAM2, SMIM8, XPOT, CCNP, KIAA1586, SYT7, UHRF1, ARHGEF28, IL17RB, TMEM127, PON3, CORO1B, PTPRJ, CCDC25, TMEM144, TRIM14, GALNT5, GNE, PXYLP1, INTS8, STIM1, FBXO27, SLC37A3, NFIX, TSPAN18, STK38, GYG1, UBE3D, ESPL1, SLC27A6, DHCR7, TRIM21, SLCO3A1, PROSER1, MAN2A2, ERBB2, SAV1, PDK1, CAPRIN2, CDV3, ANXA6, VPS13C, STXBP5, CSTA, NBN, ARB2A, REPS2, APOBEC3F, MCUR1, RMND5B, ANXA10, DELE1, GLB1L2, PDE3B, CDH3, C1orf21, TPD52, ZDHHC20, OR52D1, TTLL5, ARPC5, ATL1, KLRC3, POC1B, FAIM, SYCP2L, WWTR1, TUBG1, CD68, ADAM15, SLC9A1, TP73, ELOVL6, MPRIP, TC2N, LIPA, SPC24, MSRA, CTBP2, JCAD, EIF2D, GINS3, TMEM53, CAPZA2, SAMD5, RRN3, CEP41, ENTREP3, SLIT2, DGAT1, ZFHX3, RIMKLA, CPPED1, ELF4, DDR1, TPCN2, QTMAN, METTL8, AGO1, TNIK, UBE2D4, SORT1, B4GALT1, ARMCX5, INPP5B, ARAP1, PLAGL1, ALG3, TTC19, DNAJC8, ST6GAL1, GPLD1, PM20D2, SYTL2, CD58, ERCC4, GALNT6, ALG10, MED12, MID2, SOX4, M1AP, DUSP19, LRP3, PIP4P2, CMSS1, MAST3, MGST2, JARID2, OR51I1, CSRP2, FUBP1, ATN1, PLA2G7, CFAP20DC, CHN1, REPS1, SLC25A6, MBD5, C6orf89, ERAP1, PARP12, KCNMB4, FAM111B, ATP13A2, PPOX, ABHD14A, SLC25A39, C1RL, APPBP2, CYP24A1, STX17, RUNX3, MCU, ERLIN1, PURA, PACRGL, CPD, RTN4R, GATD1, DMTN, PPP6R2, GFUS, TMEM143, KRABD2, PDP2, AIDA, HPCAL4, GLCE, CEP126, RHBDF2, TCF25, TERF2, DHPS, METTL3, FKBP1B, EEIG2, FOXRED1, BCL2, ZBTB1, PRMT1, LNPK, ENOX2, CRPPA, ATPAF1, LARP6, PPIAL4C, PIGB, SELENOT, SNX11, PTPN6, CBLL1, POFUT4, ACER3, UCP2, PTPN23, CXorf38, SLC25A1, SNX27, TLR3, ITPRID2, SH3KBP1, ZDHHC3, SLC12A6, SEMA3D, FZD2, CRIM1, SMOX, BID, SLC45A4, L2HGDH, RAB19, ADCY3, TRIB3, ST6GALNAC3, CHTF8, COPS7B, SLC17A9, LRRC49, RAB3B, BCOR, B3GNT4, GOLT1B, MYO5B, ZNF165, PALS1, ADA, DICER1, DHRS1, SHROOM1, ACYP2, SPPL2A, NMI, TGM2, AGA, E2F8, IGF2R, BLVRA, GBE1, SLC5A3, SLC44A1, FOS, SLC16A3, NBPF14, SSH1, TMEM170A, TARBP1, NT5DC3, UGT8, CXXC5, IDH2, MAN2B1, POLR3B, HSDL2, UPRT, SHROOM3, PRR11, C4orf33, TBC1D9B, SRM, RSF1, ZNF460, TAS2R19, CTDSPL, UPP1, EDEM2, KLHL27, ST7, ACSS2, ACP2, HMBOX1, DPP3, CEACAM6, EIF1AY, DNASE2, SGSH, VARS1, HLCS, SFXN5, TSEN15, ZNF551, HSD17B8, POTEF, UTRN, EEF1AKMT2, ETV6, ZNF416, OCM, TAS2R14, LAMB1, LEPR, CCDC171, NPRL2, MUC13, ICA1, STIL, HDAC1, EDNRA, KIF5C, EPB41L4A, SYPL1, PCYOX1L, GNPDA1, CAV1, SCYL1, PRR16, LHFPL2, POMGNT1, YIPF2, DMAP1, SHTN1, ASAP1, ITPR2, SNX30, CERS2, P3H1, CISD2, NCOA1, LIFR, CKB, OR51B2, PHLDA2, GFPT2, RRP12, ERGIC1, OR5M10, GRB14, VIPR1, CIMIP2C, SLC7A11, NBPF3, CSK, DNAJC22, ADGRL1, TMEM182, THEM4, NFATC1, FAABTP, PA2G4, IFNLR1, CCDC68, CMC2, AGR2, MAPKAPK3, PARPBP, TIGD2, HOXB13, PSME1, UAP1L1, UBQLN2, BCLAF3, RABIF, NEO1, CNOT3, HDAC3, SPTSSB, CAMK2N1, P4HA1, ZNF559, MRPL35, RAP1GAP, EGLN3, EP300, GNG5, TRIM44, MYO1B, P4HTM, NAV3, TNS4, LINGO1, BCAS3, CTSB, KIAA0319L, HTR7, FANCC, MICAL2, HIBCH, MAPK13, FADS1, YIF1A, ZNF37A, TMEM238, NETO2, GYS1, SCN5A, PIH1D1, HEG1, CAST, PET117, FOXP1, CHST6, DHRS11, KCNG3, GTF2IRD1, DPYSL2, ASCC2, OR4F5, PAQR9, PCK2, FBXL6, TSC22D1, SIX4, MANEAL, FRAS1, CXCL16, FKBP5, PDLIM3, MAN2A1, ADAM19, TMC7, GPM6A, MSI2, TMEM184A, PKP3, LIMS1, ATP13A1, SLC2A13, NFIC, SMAP1, SLC6A9, CNTNAP3B, BRIP1, KREMEN1, ARID1B, PLD2, SSU72, ETS2, P3H4, DIP2A, GNPNAT1, ACVR2A, ST6GALNAC2, CYB5R3, SQOR, TTC39A, DCBLD1, ZNF33A, CASD1, SLC36A1, PTK7, PGBD3, NPM3, C2orf78, TRADD, SETD3, PLSCR1, NCKIPSD, FAM13A, OR52E8, CT45A5, GSDME, FKBP3, SOBP, CA11, DTWD2, FICD, B3GNT3, FXN, TCTA, KPNA5, GAS2L3, GALK2, TTYH2, SEC14L2, HUS1, ARFIP1, FBXO46, ADGRA3, SERPING1, LIPH, AP1AR, TTYH3, CHRNA7, GAB1, TTC3, MRPL38, NUDT4B, ATAD3A, RASGEF1A, CPSF4, SMIM13, ZNF430, HOXC6, RALGPS2, LDHA, BMPR2, MLF1, ARV1, TGDS, RCN1, UGDH, TMEM154, NAPEPLD, AKR1E2, ANO9, TSTD1, BCKDHB, TMEM87B, SETMAR, TNFSF18, FRYL, CD151, FLNA, AKAP11, POGLUT2, RUNDC3B, ZNF417, AMPD2, PHF10, NBPF1, NRG4, CLYBL, HEXIM1, CELSR2, RBM41, GLA, FBXO16, CCDC66, CHD1L, PAX6, DCP1B, NAV1, POPDC1, MACF1, TTC9, FBLN5, PIK3AP1, CMTM4, VTI1B, KLRC4-KLRK1, LARGE2, TOR3A, PLOD3, ATAD2B, MRM1, CASP4, F8A1, OAS3, NAGS, NEDD4L, CDC50A, GRB10, KRTCAP3, MBD4, TYRO3, TRHDE, SDC4, MANBA, CPM, BORCS7, ARHGEF2, TRAM2, ZDHHC9, PTPRA, ZNF573, PNPLA3, AAK1, CCNDBP1, SFXN1, SEPTIN6, UBE2D1, UFM1, FOXC1, DNPH1, CYP3A7, ZFPL1, TMEM60, C15orf61, GALNT14, SLC30A5, DCAF11, ULBP3, SLC25A30, RBPJ, NXT2, SMARCC2, CTBS, IQCE, DHRS7, FAM241B, EMP2, SEL1L, FBXO6
Column: oncotarget-07-1633-s002.xlsx-hct_txt-Downregulated_genes
Caption: down-regulated in HCT116 and H322, considering a threshold of 1.3 fold difference, is in **Fig. S2**

Genes (1324): PIM1, ZNF841, FOXI3, GPR27, C18orf21, SIK2, LPCAT1, STK40, MAP2K3, CCAR2, HORMAD1, H2BC3, RBFOX2, SKP2, HIRA, RRP1B, HBM, LRRC71, TRIM52, THAP11, DCPS, SESTD1, KEL, USP6, STMN3, EEF1B2, MIEF1, THBD, PLD4, PDIK1L, PCDHA7, SUCLG1, DNAJB4, THOP1, CDKN1C, VPS37B, ALK, RORC, DLGAP3, ZNF350, AOAH, SLC2A3, AP3B2, SNX16, LEMD2, NUDCD3, CERS3, LZIC, RXFP3, YRDC, ACOT4, PSAPL1, PLA2G4F, MMP17, AQP12B, CEP43, CHMP1A, ZNF441, PERM1, TPCN1, ARTN, CDC25A, KIF22, PET100, UNKL, OR2A4, PLAAT4, NOVA1, TH, DPPA5, ATP1A2, YWHAG, IFNA14, KMT5A, TNFRSF10C, MFAP4, GAS1, CCNI2, TFDP3, FREM2, FCHSD2, LEUTX, CLGN, RWDD2B, C8orf33, AGRN, SUSD6, UCN2, ORMDL3, LYSMD3, CAND2, FAM76A, RLF, DSCAML1, GPX3, SRD5A1, BAIAP2, FOXE3, NECTIN4, STX1B, TMEM222, RRH, UBN1, CASP3, OTUD1, RNF151, CTDSPL2, CARMIL3, MED20, FASTKD4, ITGAD, AQP11, TIFA, VSTM2L, ASB6, SLC38A9, UTY, TRO, CBY1, SPTY2D1, FUT3, PCDHA3, TMF1, DCAF5, CEACAM19, MDH1, FIS1, CCNQ, ZNF507, CDRT15L2, LRRC14, OR10G9, TBC1D2, C1orf52, CCL22, ZNF571, SNAPC4, MXD3, GEMIN6, ITPA, CCDC28B, EYA2, C5orf46, TRIP11, SHLD2, NACA2, WDR25, NTN5, CHFR, PABIR3, ICAM2, C15orf40, ANKZF1, CEACAM20, TMEM8B, MAN2C1, BAX, MLLT1, GSTM2, CCNT1, SPATA7, FAM234B, KCNG2, SHE, CDKL3, MYL4, HADH, PPIAL4A, CCND3, AVPR2, GYPE, FHIP2B, FUBP3, FEN1, OPLAH, CAMP, TSSK6, RETREG2, RHOH, NR6A1, RHOT1, TNXB, SNUPN, ATG4B, IFI27, HOXD12, GAGE12J, SNX8, DNAJC7, TMEM250, SLC6A20, ANKRD13C, SYF2, C8orf74, CFAP53, NPEPPS, WEE1, TBX20, ZNF286A, SCGB3A1, SAGE1, LMNB2, FCGR3A, MRFAP1L1, TOLLIP, TXNRD3, OR9A2, MAB21L3, YOD1, TSC1, SLC15A3, GRIN2C, MALL, BTBD7, MED4, SYT5, KRT33B, CTCFL, SNRNP27, TNC, STAT5B, CNGA4, SCT, SDHAF2, CEMP1, SRPK2, EN1, RNF40, ASB8, NFKBID, BMP8A, WRAP73, FBLN2, C1QTNF12, ADD2, CCDC50, CD14, MYL2, DBP, KCTD20, SPRY4, ZNF727, GGA1, BST1, FCGR3B, RIT1, LSM6, ROMO1, PRPF3, WFDC2, KLK9, GP6, PCDH19, GNB1L, MOV10L1, CC2D1B, FOLH1, LYPD5, KLF11, HMX1, IDI2, SMIM43, DNAJC16, KCNC1, HS6ST1, FFAR3, LRRC61, RNF19A, HAND2, H3C1, ZMAT2, DPP9, PPY, HSPA14, SEMA4D, BBC3, DRC12, CSTF2, CKM, MAP3K14, SEMA4C, SMIM19, PSKH1, ZNF624, VSIR, FAM168A, SCRT1, H2AB1, AQP8, IFFO2, KRTAP10-1, DNTTIP1, EVC, BARHL2, PRSS57, KNCN, RBM7, DDX59, DRC11L, TMEM208, LRRC4, MUC2, UBE3C, FADD, LCE3B, SH3BP5L, FNBP4, HMX3, GOLGA1, IRAK3, BSCL2, TBPL1, SLC30A10, KDSR, DIABLO, RERG, COL25A1, CHIT1, NPIPB15, ATL3, CPZ, SLC25A22, CST4, C3, MISP, C20orf173, RBM48, CCDC127, SWSAP1, S100Z, MTM1, NOS2, ZNF76, C1QTNF3, LRFN5, NRBP1, OTOR, KRTAP5-1, USP49, UTS2B, PRXL2C, RNF166, NACC2, SLC2A7, DDX28, ANKLE2, MMP20, CEP95, NKX2-6, TMEM41A, CEP295, RRP36, CA4, RBP1, TLN2, FOXN4, TRIM11, UBOX5, CCDC9, FRG2C, SPATA33, VSTM5, SPATA31D1, LRSAM1, ZBTB43, CHMP6, TMEM234, OR2J3, ESPNL, S100A7, FLACC1, DRC10, CBX1, SLAIN1, MRPS9, HTR1B, LSM5, RIC1, TAF5L, FADS6, RNF168, SUN5, RSPH10B, UBXN1, CSKMT, GIMAP1, DUS2, IQCF1, CHPF2, MIX23, NUTM2F, CNEP1R1, DAPK3, ZNF660, TMEM45B, ADRA2A, SNIP1, NUTM2D, FN3KRP, IGF2BP3, UHRF2, SCNM1, TMEM210, NCAPH2, TAOK2, CCDC184, ASCL3, CHRNA2, ADH6, MAP3K4, TTC36, SCAMP4, ACTN2, C1QC, PPM1D, FHIP2A, TNRC6A, SZT2, COX7C, C19orf47, FAM131C, TBP, SLX9, SLC22A12, CTR9, OR51G1, KDM5A, KRTAP4-7, PLK2, TMEM203, TSFM, PSMG3, SUSD2, ZSWIM9, DNAAF5, TPPP, SLC22A5, CBLN2, ANKRD33B, ADRB2, KIN, FTO, THSD1, GTF2E1, CDC25B, OXLD1, FOXF2, PLAC9, HOXB1, CDKN1B, IRX1, TMEM223, HPX, PDAP1, FAM50B, MTF2, CCM2, SLC6A19, LATS2, CXXC1, MRPS11, ATP2A1, CREBRF, THAP1, CLIP4, MED29, ATP13A3, MARF1, RDH14, ST3GAL3, ZNF395, CYP11B1, TATDN3, EIF5A, ZNF836, TEX30, HSD17B10, IGF2, PKNOX1, PSCA, PRR15L, PINK1, ASB10, RRM2, KRT74, RAB12, PEX10, GP9, MAPRE1, IFTAP, NEURL3, TSSC4, TPSB2, ZNF382, CACNA1F, PYCARD, DCUN1D3, FAM32A, ACTA2, OPN1LW, EZHIP, GNL1, GAS6, UNCX, RPS24, MAP1LC3B2, TPI1, NEIL2, C19orf33, POU2F2, TLX1, HCCS, BRMS1L, NAP1L3, PPIL4, KHDC4, ZNF691, ASPM, PHF20, PIK3IP1, NOP9, LASP1, WT1, IKBIP, S1PR4, TMEM151B, SRSF4, ATF2, YPEL3, SPRING1, RAMP1, ZNF765, TMEM121B, TCF4, MAK16, HNRNPF, TMEM235, ZNF79, ZC3H10, DNAL4, SMIM35, RPL10, FNIP2, A1CF, LILRA1, PHF6, DNAAF8, EBI3, PISD, FSAF1, VIPAS39, PDCD4, VIPR2, GRP, MAML1, ZNF576, DHX34, LAPTM4A, UQCC4, KIAA0825, DDX51, DNAJB5, THAP3, CDKN3, RHBDF1, ZGLP1, MRPL58, CDC50B, PGM2L1, POLL, CD226, SYNJ2BP, BAAT, NSL1, PUS10, DYNLT2B, RPL36A, HTN3, H3C7, RBM42, NELFE, AP1M1, CFAP43, RGS17, GREB1L, CABP4, TIPIN, CRYGS, ZACN, SEMA7A, CCDC167, MGRN1, MAB21L4, CST2, CCDC92, LMBRD2, NKAIN4, MRPL20, EPHA2, RTL8B, TGIF2, ARFIP2, DNAJB14, RC3H1, RNASE1, SPATA25, KLHL22, H2BW1, SPG7, METTL15, DEFB108B, H1-6, EXOSC4, GHRHR, TRIM50, RGS9BP, KCNJ4, RUNDC1, SYNJ1, SMCR8, CEP104, ABHD4, GPR26, RPGRIP1, ZNF778, SPMIP6, MTO1, AEN, LOC100129098, TGM4, SKI, NHLRC3, KRT81, STK35, P2RX1, LCE3A, H2AC1, IRX2, PGAM4, ANGEL1, GET4, ARL6IP6, SDHD, TMEM95, FBXW4, GAL3ST2, ZNF524, MBIP, TKTL1, AGAP3, RTL9, UTP3, SPAG11B, DNAJC11, POU2AF1, TTC7A, SNX33, KRTAP5-7, KLF15, GMEB1, IPPK, KCNJ9, ZCRB1, SELENOO, TMEM252, OR5A1, SUPT4H1, OTUD4, ZNF197, TCP10L, FAM217B, SPATA31F1, SELENBP1, PLSCR4, SEPTIN8, UBE2S, KCNJ14, FAM209A, C11orf87, ZNF837, GBP1, NPBWR1, SGPL1, TAF7L, MRGPRF, TMCO1, THUMPD1, MAPRE3, RPS16, PLK5, UBAP1L, LMX1A, TWIST2, CTDSP2, CTH, KRTAP5-6, MEIOB, GTF2B, RBMXL3, BMP8B, ATG16L1, ASIC4, NDUFAF8, SMIM24, TRIM23, ANKRD9, HS6ST3, RWDD2A, NANOS3, ISG20, PPM1K, COL5A3, ZMYND10, PPIAL4G, RAB3A, GZMA, GATA4, CPEB2, MTMR7, ZNF668, RALGAPB, LAMB2, RBM22, FBXO36, NKPD1, SIRPG, STAP2, PCDH12, WAPL, MBTPS2, AHNAK, ONECUT2, TTC13, SENP2, PHAX, AQP2, DENND6B, CCDC116, SRPX2, SCN9A, TEX28, CDT1, COG2, HMOX1, EVPLL, MS4A10, S100A1, WBP4, TFAP2A, FRG1, PEX11B, POLR1F, DNAI4, ADAM8, PHKG1, LSM14B, SLC6A18, SLC51A, UQCRFS1, GPATCH3, MTMR9, KRTAP5-10, PPCS, PRDM12, AGO2, CNGA3, ZNF367, CHST14, FOXO3, BIN1, CYP8B1, PLEKHH3, ZSCAN1, SMAP2, GUK1, SLC7A10, SRGAP1, TNFRSF10B, SYAP1, PRRG3, CFH, BRPF1, ZNF564, TMEM273, CCDC146, SUCO, TNKS2, PPP1R9B, PPP4R2, STX12, MAPK8IP3, TMEM217, PIDD1, PNLDC1, TIMM10, ZBTB5, IGLON5, ZNF23, STS, LY6G5B, MRM3, TUBA4B, CDC14A, PFKFB3, RPRD1B, KRTAP6-2, TMEM176A, SLC10A7, MFSD11, MEST, CMTM1, AMIGO3, KLHDC7B, ABCA1, BRME1, ECHDC3, MED7, GADD45B, INCA1, C14orf180, BRD1, ATP6V1G1, PROCA1, TIMP2, GPATCH1, ENC1, AMOTL2, REC8, SRP14, NT5E, PER3, PCDH9, ZBTB6, KLK2, SHISA2, OR10AD1, MED9, CDIP1, SCG5, SESN1, POFUT2, TNK2, MTHFSD, SUGP2, KRTAP10-2, CYP2E1, NCAPD3, USPL1, GPR119, LYRM9, COG4, SEC61G, MFAP5, TENT5B, UBA7, MZT2B, AASDHPPT, PRM2, CARHSP1, OTP, SLC12A5, MCC, HYCC2, C20orf141, GOLGA6A, AMZ1, KCNK15, ADCYAP1, ZCCHC14, CDC34, LIAT1, SLC7A6OS, OTUD6A, SPANXN4, GSC2, EPG5, MYO18B, CELF4, WDR5, SDR9C7, HDGFL1, OPN3, OR2F2, H3C10, MRS2, E2F2, MIDN, HES3, H3C4, FBH1, SHOX2, SYNPO2L, AGPAT4, CRK, POU4F1, FRS2, IFFO1, RNF149, RPL28, RAD51AP1, CAVIN1, CARD16, CBS, KLHL6, GPHRA, PTBP2, DRC5, ART1, PITHD1, CT45A1, ZNF446, FOXA2, RNMT, LRP5, POLN, TUSC3, TEKT4, C1orf226, PANX2, NDUFB3, NOM1, ENTPD6, OR7D2, CD209, NF2, PDE1B, NOVA2, APOA5, CDC37L1, MED6, PPT2, DIDO1, KBTBD13, KCNS1, MRPL23, U2SURP, HNF1A, SPRYD3, DECR2, KRTAP3-2, MARCHF9, DCAKD, RPUSD1, MFAP1, NECAB2, CYP27A1, COL26A1, OR1K1, PRR3, ELP4, C1orf116, PF4, ADISSP, IL40, LBX1, APH1A, ZSCAN20, ZMAT3, PCDHA5, RAMAC, MLN, SEMA5A, CERS5, RIMOC1, ALPG, MLIP, PCDHGA3, ALKBH1, UBAC2, APAF1, POU3F3, DRP2, CCDC51, FKBP15, VPS18, ZNF425, FCHSD1, TTLL11, LRRC42, UROS, ZKSCAN4, AUH, ACBD5, CABP2, TADA2B, TREM2, LAMTOR3, PTH2, GTF3C3, IL1RAPL1, ZNRF4, TAF3, ZKSCAN2, LZTFL1, IGFBP6, STX6, H4C6, TPTE2, MTBP, GRPEL1, TLE4, KANK4, DNAAF11, IL17RE, ENDOU, MYH15, OPHN1, RAB11FIP3, KCNT1, LGALS13, RDH13, ARPC3, RASD1, MAPKAPK5, KLHL28, SPTLC1, FRMD1, CES2, NHERF4, ZBTB48, NLGN4X, RABL2B, GTF3C4, SPINDOC, CIRSR, FBXW7, LRATD1, LRIF1, MLPH, KIR3DL3, GPR68, STEAP1B, CAV3, SIVA1, TMEM179, OVGP1, RPGRIP1L, PSPN, VPS25, CNTFR, MYBPHL, MIER2, SYT11, RABL6, TULP3, ARHGEF10, ZSCAN10, MMP15, CASKIN1, PHAF1, PRM3, UCP3, FN1, CCDC57, FLG, SH2D3A, KRTAP4-12, FAM47A, PDXDC1, USF1, CYP2F1, ARID5B, GJD2, TRAPPC13, SYCE3, STEAP1, MRPL46, CLDN4, C11orf65, NFKBIL1, MUSTN1, PAAF1, CEP19, FOXN3, OTUD5, STX3, FIGN, VAPB, BEX4, DAGLB, TSR3, AQP7, CD2BP2, DHX16, CEP89, RCE1, ZIK1, PANX1, SLC36A3, KIAA0232, NCBP3, C3AR1, KRT33A, TMEM18, MIMS1, ZBTB7B, IP6K1, SLC38A12, RNF167, SIRT7, RAB40B, PDZK1, FAM181A, KCNMB1, CSNK1E, IFNE, TXN2, LCT, TRIM54, LHX5, NSRP1, TRARG1, GDF6, CRYGC, ERLIN2, SPATA31C2, FAM151A, FAM25A, RMND5A, ATG101, ACP5, SESN2, ZMAT5, CRYBA4, EIF4ENIF1, CST1, RICTOR, C12orf60, BTG2, LIMA1, NFYB, ALKAL2, PPM1H, UQCRB, PPP6C, COL7A1, DHX38, NGDN, SPACA5, COL17A1, PYY, THAP2, DUSP29, TTLL10, ZMYND19, ATXN1L, OR6T1, KCTD3, ZRSR2, PRSS8, C2orf15, OR10G4, OGFR, ANKRD40, OR4N4, DPF3, LRRC56, MYH7B, SBNO1, PRAME, MKKS, APLN, NMT2, ZNF408, SCHIP1, TMEM187, CTAGE9, ZAP70, FYCO1, PAQR8, CEND1, PCMTD1, GLIS2, NPEPL1, NR1D1, BRSK2, TRMU, FLNC, UBL4A, IRF9, ZCCHC10, FTCD, HBA2, SDK1, CLEC7A, MAGOH, TIFAB, IL34, KBTBD8, SECISBP2, FBXO31, SPANXD, NUAK2, CYP2W1, TOP3A, WDR73, KRT38, ZFYVE1, CTAG2, SLC35E2B, THOC1, MRGPRX3, KIRREL3, MED17, EDRF1, CXCL6, AEBP1, CELSR3, FOXB1, ELL, PLVAP, ACER2, NCEH1, KIF1C, PUS3, RSL24D1, PAEP, CDK6, SRR, TMEM139, RSPRY1, NANOS1, CGAS, RBM17, LIPE, ATXN7L3B, CCNT2, EFNB3, POLM, PTDSS2, C1orf162, OR4D6, CACFD1, ZNF732, BCAS1, SLC52A1, CDH18, HBP1, ZNF879, CSNK1A1L, DUSP5, SCGB2A2, MPPED2, CASS4, RING1, CCNL2, TMEM68, LRRC47, P2RX2, KREMEN2, TOM1L2, BHLHA15, H2BC26, ZNF451, KRTAP1-5, VAX2, RNF224, SKOR1, BLCAP, CCDC142, PHF13, AGPAT3, LDLRAD1, DIPK1C, DHFR2, PGGHG, RAC3, MBTD1, MOSPD2, TNFRSF8, MGAT4B, ARHGDIB, MYF6, C10orf71, ACAA1, EIF4E2, NEMF, H1-8, MED26, CX3CL1, NUDT2, FBXO10, RRP7A, CENPQ, PDCD6, SKA2, NMRK2, PLIN3, STRC, WASHC1, TLR9, TLCD3B, PCDHA9, CBR1, LCE2A, MCAT, RALBP1, ARID3A, HAPLN4, H2BC18, STK4, ORM1, TIMM21, PADI4, DOLK, SLC4A1AP, VWCE, DNAJC21, TREX2, EPN1, SRRM5, CASTOR1, MAP3K8, PCDHGB6, HTT, CTNNAL1, ZNF622, SLFNL1, CCNH, RNF141, MRPL44, RAB6C, PRR13, CACUL1
Column: oncotarget-07-1633-s002.xlsx-hct_txt-Upregulated_genes
Caption: down-regulated in HCT116 and H322, considering a threshold of 1.3 fold difference, is in **Fig. S2**

Paper: PMC4811486 (part 2 of 3)
